Paper: PMC6586828
Source: Rummagene, which extracts columns of genes from supplementary tables. Genes are given as human symbols even where the study used another organism, and not in the table's order.

Column: 42003_2019_464_MOESM4_ESM.xlsx-Supplementary_Data_1-Unnamed_2
Caption: Supplementary Data 1–5
Genes (886): PDCD1, PTH1R, BTC, PLXDC1, HPGDS, WNT9A, MAEA, VASH1, SDC1, SCARF1, MDGA1, TLR3, PTPN6, FKBP1B, SRC, MERTK, HAGH, S100A4, CD6, BCAN, TNC, EGLN1, TNXB, JAM2, GDF15, TMPRSS15, CD109, CXCL13, CCL5, CLEC1B, AZU1, FGF19, CD2AP, TIMP1, DFFA, CRIM1, CCL7, TIE1, CA4, FADD, PTPRS, SELP, HS6ST1, CD99L2, DLK1, KIT, CD207, CCL11, IFNLR1, PCSK9, GDNF, DRAXIN, FCRLB, VAMP5, NADK, BGN, CCL18, CA9, CD274, CLEC6A, DKK3, TNFSF12, OSM, TCL1B, SNAP23, INHBC, PRCP, PRTN3, KPNA1, PROC, MEPE, DIABLO, ANG, FGF2, CD38, COCH, TNFRSF1A, TNFRSF21, ANPEP, CSF1, MSR1, VEGFC, PLA2G4A, TANK, CTSV, PRDX5, CES1, TFPI, FCRL6, STX6, LIFR, TIMP4, IL7R, MGMT, CA1, PDCD1LG2, FCRL5, EGFL7, CD160, GSAP, APP, FCER2, CD5, TUBGCP5, SMOC2, RSPO1, FOXO1, BCL2L11, CA2, CD79B, ASAH2, KITLG, LPL, PREB, CA12, NTRK3, NUDT5, LILRB5, LILRB1, DSC2, ARSA, CD84, TINAGL1, CNTN1, LHB, TFF2, CTSH, CD164, THBS2, SCARF2, SIT1, IDUA, ANXA4, CCL25, IL2, IL10RA, MILR1, IL17C, CLEC5A, FETUB, CA13, MSLN, CA5A, DAG1, HSPG2, CXCL16, ITGA5, NPTXR, MANF, IL20RA, ITGA11, ADGRE2, MFAP5, CTSL, FSTL3, ST3GAL1, QPCT, IL12B, ENO2, TNFRSF19, MESD, CXCL12, INPPL1, CSNK1D, ABL1, BOC, VIM, EPHB4, CCL8, DDC, ICAM1, RRM2B, ADM, PARK7, ANXA11, SUMF2, CXCL5, CHI3L1, CALR, ENTPD6, CES2, LAT, TNFRSF12A, CHIT1, IL10, FCRL3, CST6, NTRK2, CTSZ, CD1C, CCL15, GRN, ADGRG1, LTBP2, PGLYRP1, DKKL1, IL6R, GP1BA, CADM3, TREML2, PRKAB1, MATN2, LTA4H, CCL3, MCFD2, IGFBP6, BACH1, ROBO2, TCL1A, SOST, CCL20, ANGPTL4, IFNGR1, QDPR, PXN, EFEMP1, NCAM1, VCAM1, PI3, SPINT2, XPNPEP2, ADGRG2, ITGB7, KRT19, AOC3, SORCS2, OSMR, HTRA2, NCF2, ANGPTL7, NOMO1, LGMN, NFATC3, TRIM5, CDHR5, MARCO, FLI1, LXN, CXCL9, CDON, RETN, TMSB10, NFASC, SELPLG, CD300LG, CD40, DPP7, PPP1R2, PPIB, CCL28, SEMA4C, ITGB1BP2, FKBP4, SULT1A1, ROBO1, LILRB2, TNFRSF11A, COL18A1, NAAA, MMP3, CTSC, CDH1, THPO, BAG6, GFRA2, CSF2RA, KLK6, PLTP, SPON1, TRIM21, CD74, CLEC10A, MIA, FABP2, VWC2, TOP2B, CA6, RARRES1, PVALB, PEBP1, NCR1, LRRN1, CD200, VSIG2, THBS4, PROK1, SMPD1, GFRA3, BDNF, SCARB2, BANK1, KYNU, CDH5, IL13RA1, FBP1, LRP1, SPP1, SIGLEC1, EDA2R, BCR, ARTN, PLAUR, RGS8, ZBTB17, MAP2K6, ANXA1, PAG1, IL5, SLITRK2, CRTAC1, CSTB, TNFRSF1B, LILRB4, TRAF2, PCOLCE, ICAM3, CLEC1A, CRHBP, MIF, NCAN, TAFA5, FLRT2, IL7, MMP12, SCGB3A1, KLK12, NOS3, CPXM1, CXCL11, RET, PTK7, WFDC2, CD48, NQO2, GLRX, RELT, HSD11B1, LAMP3, TNFSF11, TEK, CFHR5, LILRA5, ALDH3A1, IGF2R, TNFRSF13B, VEGFD, UNC5C, IFNG, ARSB, ITM2A, ITGAV, RSPO3, TSLP, CD70, CASP3, WASF3, AGR2, KLK13, ATP6AP2, CCL21, FABP4, GALNT10, ATG4A, REG3A, AREG, PLXNB2, WFIKKN1, CD93, TNFRSF6B, AXL, MEP1B, TNFRSF10A, DDR1, NTF3, MMP9, MAP4K5, SKAP1, PLXNB3, LAG3, ACP6, SMAD1, IL10RB, CGA, ENTPD2, SPINK5, ANGPT2, TF, CCL2, EIF4G1, CEACAM5, EGFR, FASLG, C2, PAMR1, ITGAM, JUN, GPC1, EFNA4, CDNF, PILRB, CLEC4D, SERPINA7, NF2, CNTN2, SOD2, ARHGAP1, F7, LEP, ARG1, DAB2, LAYN, SIRPB1, METRNL, ITGB2, CLMP, EGF, EPO, NRP1, CRKL, MATN3, CEACAM1, CDH3, AXIN1, TFPI2, TYRO3, PLIN1, TMPRSS5, ADAMTS13, NECTIN2, IGFBP3, AHCY, DLL1, B4GALT1, OPTC, REG4, GZMA, IL17RA, NPPC, HDGF, CEACAM8, TGFBR3, HAVCR1, KLK10, CCN1, AMIGO2, ITGB6, CFC1, APOM, SLAMF7, LAT2, RASA1, PEAR1, CCL17, DAPP1, PTX3, IRAK4, GZMH, ITGB5, ALDH1A1, SIGLEC6, RTN4R, SLAMF1, MASP1, BTN3A2, TNFRSF4, IL16, SIGLEC7, FAM3B, COLEC12, ANGPTL1, TRRAP, TPSAB1, IL13, TNFRSF9, SPON2, FCGR2A, PAM, METAP1, ENPP7, GLO1, MOG, PODXL2, CD69, PLXNA4, DCTN1, MB, PPM1B, PARP1, RGMA, AMBP, LYN, CD28, NUCB2, COL4A1, GZMB, GLB1, SPOCK1, CLEC14A, B4GAT1, PRELP, IGF1R, CCL19, DNAJB1, NOTCH1, SERPINB8, PECAM1, IL2RB, CD27, RASSF2, TGFBR2, SIRT2, IL17A, SEMA3F, CCL13, CANT1, NGF, TNFSF13, MAGED1, ICOSLG, TGFBI, C1QTNF1, IL6, ITGB1BP1, SPINK1, IGFBP7, WAS, TP53, TACC3, NCLN, LAIR2, PILRA, TNFRSF14, TNF, CPM, SERPINA5, ARNT, FGR, IRAK1, NID1, PLA2G7, BAMBI, CLSTN3, ERBIN, TYMP, IL4R, IL12RB1, FCN2, FGFBP1, PRDX3, CA14, NRP2, CXCL6, NBL1, DCBLD2, ACAN, PTPRJ, NPPB, PODXL, CXCL1, TGM2, FRZB, KLRD1, KAZALD1, SRPK2, CR2, CD58, ANGPT1, XCL1, TGFA, PLXNB1, PPY, DGKZ, GCG, PRKCQ, IL17RB, FCRL1, LYPD1, SIGLEC10, LYAR, ITGA6, CCL24, COMP, FOLR1, CST3, AMN, CLEC4A, PDGFRA, APLP1, CD209, CLEC11A, YES1, IL1R1, CHL1, TREM1, TACSTD2, IKBKG, CTRC, CDH2, DPP6, MFGE8, CNTN4, NINJ1, NPDC1, CHRDL2, MMP7, CCL4, STK4, LAIR1, GALNT3, FOLR3, PDGFC, CRX, ICA1, SPARC, ANGPTL3, STIP1, MVK, CALCA, GHRL, CRH, SNAP29, FLT4, WASF1, REN, GUSB, OMG, CTSF, DPP4, CAMKK1, RGMB, LY9, BCAM, CTSO, EDIL3, ENAH, LYPD3, MBL2, HGF, TSHB, STX8, HNMT, CNDP1, AIFM1, HAVCR2, PIK3AP1, GALNT2, DNER, CTSD, COL1A1, CPA2, IL27, CPE, APBB1IP, MAX, TNFSF14, PTPRF, HCLS1, CLSTN2, FURIN, GH2, PRSS27, GNLY, ADA, BID, ERBB4, TFF3, CPB1, FUCA1, GCNT1, S100A12, SPRY2, HMOX1, CLEC4G, LIF, ALCAM, HAO1, MMP2, SSC4D, TNFRSF10C, BLVRB, ENTPD5, CDH6, MET, TIGAR, FOSB, STXBP3, CLUL1, GAL, PRSS8, IGSF3, USP8, SH2B3, XG, THOP1, AGR3, KLK11, NBN, SERPINB6, SERPINA12, FAM3C, CD244, FAP, LGALS7, TIMD4, MPO, CLEC7A, AR, CAPG, SAA4, TNFRSF10B, PSMA1, CTSS, PPP1R9B, CDSN, GAS6, CCL14, IRAG2, IL17D, SPARCL1, IQGAP2, SH2D1A, CPA1, LRP11, ACE2, TNFSF10, CD163, LTA, SEZ6L2, CXADR, PDGFRB, PON3, OMD, IL18, GKN1, METAP1D, EPHB6, NMNAT1, CNTN5, CCL16, SIRT5, VSIG4, PTN, CLEC4C, NTF4, STX16, S100P, BST1, MYOC, RCOR1, TDRKH, DCN, EPHA2, SOD1, SELL, LCN2, FAS, CRELD2, MMP10, DCTN2, DECR1, ROR1, P4HB, PDP1, TPP1, TNR, PGF, IL1RN, S100A11, ITGB1, SULT2A1, F11, IL1R2, PRDX6, PADI2, UMOD, SPINT1, CRISP2, CD46, CA3, BIRC2, ZBTB16, DDAH1, PRKRA, GPNMB, STC1, COMT, ERBB2, NRTN, IL4, HS3ST3B1, CD200R1, MEGF9, PRTG, FES, CD40LG, SELE, CD83, NUB1, FABP9, SCARA5, CST5, SEZ6L, ARHGEF12, RNASE3, CCL22, NFKBIE, TXLNA, AGRP, ACVRL1, GRAP2, CCDC80, PRSS2, LYVE1, TNFSF13B, SORT1, ICAM2, DSG4, PAPPA, ENG, TNNI3, CCL23, PVR, REG1A, NECTIN4, SEMA7A, CRNN, CBL, PCDH17, SFTPD, CX3CL1, NID2, PAK4, CDCP1, VCAN, SLITRK6, TXNDC5, MSMB, RIGI, CD300LF, IGFBPL1, CD4, SCGB3A2, FCGR3B, PON2, CRTAM, ESAM, SDC4, CD300C, CNTNAP2, EIF5A, SCAMP3, IRF9, PFKM, LRIG1, HEXIM1, RARRES2, CLSPN, CXCL10, FXYD5, SLAMF8, IL36R, DPP10, CD177, TNFRSF11B, WIF1, TCN2, APEX1, EDAR, DEFA1, LTBR, EZR, PRDX1, ERBB3, VASN, KYAT1, CKAP4, WFIKKN2, SERPINA9, LY75, CD59, MRC2, ST6GAL1, PSIP1, LAMA4, ESM1, IGFBP1

Column: 42003_2019_464_MOESM4_ESM.xlsx-Supplementary_Data_1-Unnamed_7
Caption: Supplementary Data 1–5
Genes (956): KITLG, RGMB, VASN, ADGRG2, CCL8, SORCS2, BAMBI, FCRLB, PRKCQ, SEMA3F, PROK1, LAYN, DDC, ICA1, KDR, LYVE1, PVR, LRP1, IRAK4, GDF15, TGFA, IL6R, PRDX3, TFRC, PGLYRP1, LY9, KYNU, SIGLEC7, PAG1, MMP3, PPM1B, VWC2, ASAH2, FGF23, SPOCK1, LGALS7, LAMP3, GALNT3, EGFR, FGF2, ADAM22, RETN, CRIM1, TNFRSF1A, AXL, ITGA11, OPTC, FABP6, BANK1, HS3ST3B1, NRTN, DEFA1, LTA4H, TNFRSF12A, CD5, CLEC1A, IL4R, PTK7, GFRA1, RASA1, CTSF, MPO, RET, FCGR3B, SIT1, NTRK2, IQGAP2, ROBO1, MCFD2, SELPLG, AIFM1, CA14, SIGLEC1, HBEGF, RTN4R, PRDX1, RGS8, TACSTD2, OMD, CTSZ, CRH, ITGB6, TLR3, CCL21, SELP, PSIP1, CCL16, SLITRK2, LYPD3, ARNT, AMBP, IGF1R, STXBP3, SOST, STX8, CNTN1, CA9, CDH3, KLK10, CDON, REG4, MEP1B, FGF21, QDPR, IGFBPL1, C1QTNF1, CA2, LTBR, WASF1, KIT, HAGH, IL1A, S100A11, IRF9, FCN2, PEAR1, RARRES1, CPB1, TMPRSS15, MAEA, ENTPD2, TFF2, TNFRSF19, BAG6, MMP7, UMOD, WASF3, CD93, SCGB3A2, PLAT, TNFSF10, CFHR5, CLEC4C, HAO1, FAP, DLL1, PADI2, SPP1, DKK4, CALR, NRCAM, ROBO2, CCL13, B4GALT1, SELL, ABL1, LYPD1, CCL5, SEMA4C, SIRT5, TFPI2, METAP1, COL1A1, CCL24, TYMP, VSIG4, TGFBR3, ERBB4, CLUL1, CES1, DDAH1, DPP4, TNFRSF21, FAM3C, FCRL5, PTPRF, PLXNB3, ADA, CD2AP, ATG4A, CDH5, TNFSF11, ENO2, TNXB, FURIN, PCOLCE, HDGF, CLEC7A, TIGAR, CD4, CDKN1A, STX6, LDLR, ALDH3A1, SLAMF8, CBL, ANGPTL4, IL1R1, FCRL1, GRAP2, IGF2R, ATP6AP2, IL2RA, SH2D1A, HNMT, GZMA, NADK, NRP2, MATN2, SRC, APLP1, BLVRB, STK4, PAPPA, CD79B, GKN1, FKBP4, CXCL8, MFGE8, FXYD5, TRAF2, PDP1, SOD1, PRDX6, MAP4K5, IRAG2, IL2, DLK1, FES, OMG, APBB1IP, WFIKKN2, LCN2, PLA2G7, CHI3L1, SUMF2, FCGR2B, USP8, PDGFRA, LILRB2, CEACAM1, AGRP, ESM1, CR2, CCL14, CD274, ICAM3, FGR, FOLR1, LGALS1, RSPO1, EIF4EBP1, CLEC11A, CD177, TXNDC5, CD28, PAMR1, AGR2, PRKRA, TNC, SULT2A1, GDF2, ADAM8, PCSK9, MGMT, UNC5C, GFRA2, VSIG2, CLSPN, CD99L2, CST3, CRNN, CD48, IL17RA, ANPEP, PLAU, CRELD2, NF2, HEXIM1, STAMBP, APOM, ENG, FLT4, SMPD1, CLEC4G, CASP3, FETUB, PON2, TSHB, WNT9A, ANXA1, F11, ITGAM, FCRL6, CXCL5, COMT, FST, GZMH, ANGPTL3, CCL11, TCL1B, SULT1A1, STIP1, GH2, ENTPD6, EIF4G1, BST1, NCF2, SPARC, IL18BP, CLEC10A, TGFBI, FCGR2A, CAPG, ANXA4, ENPP7, HSPB1, RCOR1, LYN, PTN, MAX, FLT3LG, REN, MSR1, TNFRSF11B, ANGPTL7, FABP2, TNF, SPINK1, CDNF, VEGFA, CANT1, METAP1D, ICAM2, METRNL, CCL3, CFC1, XCL1, NTF3, IL17C, CES2, IL13RA1, MOG, PDCD1, VCAM1, ANGPT2, ANGPTL1, PILRA, TNR, ANG, PTX3, ICOSLG, SERPINA7, NTRK3, EPHB4, NUB1, CDH2, TOP2B, CSF2RA, SERPINA9, CCL7, LRIG1, CD46, AMIGO2, TREM1, SAA4, IL10, CSNK1D, SIGLEC6, DPP6, BOC, NBN, NOTCH1, IL12RB1, CD300LG, JAM2, TNFSF14, IL10RB, CRISP2, CD84, MVK, RASSF2, LILRA5, PIK3AP1, DCBLD2, GCG, F2R, THBS4, ARTN, SOD2, MMP9, SSC4D, CGA, MSMB, TNFRSF10A, HMOX1, FGFBP1, LHB, CSF3, CXCL10, SPARCL1, GALNT2, ITM2A, IL10RA, RRM2B, TNFRSF10B, SIGLEC9, SFTPD, CADM3, FOXO1, NT5E, IL33, SEZ6L2, FAM3B, DAG1, CLEC1B, SNAP23, CXCL6, DKKL1, MET, CLEC4D, PSMA1, DNER, MAP2K6, IGSF3, MDGA1, FGF19, MDK, CD164, TIMP1, ADAM23, CCL20, CD27, LYAR, IGFBP6, BMP4, VEGFD, NPTXR, IGFBP2, CNTNAP2, TNFSF13, PAM, CA1, PDGFA, ERBIN, ADGRG1, CNTN2, TFF3, EPO, HPGDS, SORT1, FBP1, SMAD5, NRP1, BCR, CD40, IGFBP1, CD1C, HAVCR1, PPY, HSPG2, INHBC, CD207, CD83, MIF, PAK4, DECR1, ANGPT1, XPNPEP2, PDCD1LG2, ITGB5, ADAMTS15, PODXL2, LAIR2, GAS6, SIRT2, CA3, ROR1, ESAM, ITGB1, CCL18, MFAP5, BTC, ENTPD5, F11R, CCL17, CCL25, IL17RB, GFRA3, AMN, IL18, KLK12, TANK, BMP6, IL1RN, PXN, DCTN2, IRAK1, IL36R, TIMD4, THOP1, FCER2, RELT, CHIT1, CTSS, SPON2, PLAUR, IGFBP7, NPPB, PLXNA4, CD300LF, CNDP1, CEACAM5, ERBB3, SEMA7A, KLK14, MIA, DDR1, IFNLR1, CCL4, CA12, DAPP1, BCAM, KLK6, ITGAV, FABP4, BLMH, CRX, S100P, NCAM1, GPC1, TNFRSF10C, WIF1, NUDT5, CCL28, NPPC, FABP9, PARK7, AHCY, TXLNA, FOSB, GH1, SPINT2, DGKZ, PVALB, SLITRK6, AXIN1, GPNMB, SELE, BACH1, CXCL13, PLXDC1, DFFA, NFATC1, CCL23, CEACAM8, NMNAT1, GDNF, MSLN, CRHBP, PEBP1, LAG3, S100A4, ZBTB16, CLSTN2, NFASC, ICAM1, NPDC1, SKAP1, CD200R1, PLTP, SCARF2, METAP2, SEZ6L, CSF1, SCAMP3, CX3CL1, CD109, NCAN, CXCL9, ITGB1BP1, GUSB, MMP10, OSCAR, COCH, SLAMF1, COLEC12, NOTCH3, PRKAB1, SIRPB1, OSM, PPIB, SDC1, LRPAP1, GRN, TEK, TMPRSS5, PRELP, LAT2, ITGB7, ACP5, HTRA2, IL17A, CHRDL2, NFKBIE, THBS2, TRIM21, EIF5A, SMOC2, PPP1R9B, IL4, APEX1, CRTAC1, F7, MESD, IL18R1, ZBTB17, CCDC80, EGLN1, PRTG, HSD11B1, CLMP, HGF, TNFSF13B, FCRL3, TGM2, CD59, LIFR, NID1, GNLY, NID2, CPA2, STX16, CXCL12, TSLP, DSG4, KYAT1, PTH1R, MANF, GHRL, GP1BA, PRCP, CNTN4, KLK11, CD74, LPL, ERBB2, CD40LG, PRSS27, CST6, EFEMP1, MMP2, PDGFRB, REG3A, IFNG, BDNF, WFDC2, NAAA, STC1, KPNA1, PDGFB, ANXA11, CKAP4, PARP1, SCGB3A1, DKK3, HAVCR2, TGFBR2, LGMN, CD58, FSTL3, NECTIN2, ALDH1A1, BGN, SIRPA, MEPE, ITGB1BP2, GLB1, IL16, CDH6, CDCP1, IL20, CTSO, NFATC3, PFKM, CTSD, EPCAM, WFIKKN1, CLSTN3, ITGA5, IL20RA, TP53, TIMP4, FASLG, EDIL3, CA6, TNFSF12, ACP6, QPCT, TRIM5, MASP1, IL22RA1, SERPINA12, SLAMF7, SNAP29, CD160, SMAD1, IL5RA, LRP11, DSC2, LTBP2, SCARF1, GCNT1, IL17D, SIGLEC10, KLK13, CAMKK1, IFNGR1, CPE, GSAP, EPHA2, TNNI3, BIRC2, LRRN1, JUN, TAFA5, IL5, PRSS8, WAS, PON3, IL2RB, PGF, ADAMTS13, ADM, APP, CA13, EDA2R, PRTN3, TPP1, ARG1, THPO, LXN, VEGFC, NOS3, LY75, TNFRSF6B, IDUA, IL13, CXCL1, VIM, MB, TDRKH, ARSB, DNAJB1, PREB, MSTN, PTPRS, ALCAM, XG, DIABLO, HCLS1, CCN4, CCN1, PPP1R2, CDHR5, NQO2, PCDH17, NBL1, BTN3A2, EGFL7, CXCL11, MMP1, TNFRSF11A, CST5, ARHGEF12, ACE2, NGF, COL4A1, TNFRSF9, NCLN, RIGI, TACC3, VWF, CPXM1, TMSB10, PODXL, C2, CASP8, FLRT2, SDC4, FADD, CCL22, IL12B, PLA2G4A, CXCL16, GLRX, CD244, CD163, GAL, FUCA1, DAB2, PLIN1, VAMP5, F3, NECTIN4, LILRB1, ACVRL1, MME, TNFRSF1B, CRKL, TPSAB1, CD69, DCTN1, IL7, EGF, RNASE3, TYRO3, FRZB, HS6ST1, BID, KAZALD1, MATN3, CTSC, CRTAM, SPRY2, VCAN, IGFBP3, REG1A, DPP10, LGALS9, MAGED1, EDAR, EZR, CPA1, CA4, SERPINB8, LAT, CD38, ITGB2, NCR1, PLXNB1, PRDX5, CD200, LEP, DRAXIN, FAS, IL1R2, MEGF9, SERPINE1, RGMA, OSMR, LGALS8, IL7R, LGALS3, CLEC4A, RSPO3, SERPINA5, ULBP2, LIF, CTSL, LILRB4, GPC5, NOMO1, NUCB2, TINAGL1, KLK8, ITGA6, MERTK, MYOC, AREG, LAIR1, ENAH, PROC, ST6GAL1, CD209, CD300C, EPHB6, SRPK2, IL15RA, KRT19, PLXNB2, TFPI, CLEC6A, PDGFC, SCARB2, AGER, FOLR3, VASH1, CLEC14A, CA5A, THY1, GZMB, TNFRSF14, CCL19, RARRES2, PTPN6, TNFRSF4, CSTB, PIGR, AGR3, TREML2, ARHGAP1, GALNT10, CLEC5A, LTA, DPP7, CNTN5, CCL2, PILRB, LILRB5, ARSA, CALCA, CXCL17, S100A12, LAMA4, SPINK5, MARCO, ADGRE2, YES1, AOC3, TGFB1, CTRC, CTSV, TCL1A, COL18A1, NTF4, AZU1, CCL15, EFNA4, SH2B3, KLRD1, CDH1, GLO1, SCARA5, TCN2, FLI1, INPPL1, SPINT1, NINJ1, TNFRSF13B, FCRL2, MBL2, IL33R, MRC2, IL6, DCN, CPM, IKBKG, COMP, IL24, TIE1, DKK1, P4HB, PI3, OLR1, PTPRJ, CD70, FKBP1B, ST3GAL1, CHL1, LGALS4, SERPINB6, BCAN, CXADR, THBD, CTSH

Column: 42003_2019_464_MOESM4_ESM.xlsx-Supplementary_Data_4-Unnamed_0
Caption: Supplementary Data 1–5
Genes (9): CLEC6A, TACSTD2, WFDC2, KRT19, MSMB, SPINT1, CDH3, ICOSLG, PROK1
